Gene lists read by software from the paper's tables and supplementary files (Rummagene). Names were converted to human gene symbols, whatever the organism studied; row order is not kept.

Genes (22): APP, ARL17A, BIN1, CHRFAM7A, CHRNA7, CPNE4, CR1, CRMP1, DOP1B, EPHA5, EPHA6, ERMP1, GBE1, HLA-DRA, KLK6, MAPT, MEOX2, NBPF10, PICALM, PSEN1, RELN, SDF4
Column: jad-55-jad160469.nxml--Gene
Caption: genetic basis of AD. Most of them focused on CNVs longer than 100 kb. **Table 2**  List of rare CNVs identified in AD patients and related studies*SDF4NBPF10CR1SLC30A3,DNAJC5G,TRIM54 (part)BIN1CREB1, FAM119ACHMP2B, POU1F1GBE1EPHA6CPNE4EPHA5EVC2, EVC,CRMP1HLA-DRAMEOX2RELN1 MCIFLJ35024, VLDLRERMP1KANK1, DMRT1PICALMPSEN1TUBGCP5, CYFIP1,NIPA2, NIPA1,WHAMML1CHRFAM7ACHRNA7A2BP1, ABATARL17P1MAPTHAS1 (part), FPR1,FPR2, FPR3KLK6APPDOPEY2

Paper: PMC5115612
